Paper: PMC9614744 (part 2 of 3)
Gene lists read by software from the paper's tables and supplementary files (Rummagene). Names were converted to human gene symbols, whatever the organism studied; row order is not kept.

Column: 41598_2022_23143_MOESM3_ESM.xlsx-S8_COVID-GeneCards-COVID-GeneCards
Caption: Supplementary Tables
Genes (2482): MAN1A1, INHBE, FNDC5, STIP1, NUP62, XPO4, BAG3, ERC1, RBPMS, NLRX1, RPLP1, IFNGR1, CD274, CCAR1, SEPSECS, CEBPZOS, GIGYF2, PCYT1B, TBCA, LEMD3, RAB21, ITGB3, HEATR1, HSPA1A, COTL1, CD40LG, SNAP25, RHBDD3, RAB31, TMEM248, BTAF1, CD209, RAB1A, NOL8, FABP2, NF1, TARBP2, TMEM256, CCDC93, PPARA, SCAMP4, CAVIN2, DNMT1, TYW1, GCNT3, LRP12, ZDHHC6, MYO18A, ALG8, NUP188, SMAD2, SMN1, KRAS, SGCE, SAMD8, RBMXL3, EZH2, BMERB1, PISD, PCDHA12, PSMD1, UMPS, C1QA, CWC27, ADCY6, SURF4, USP13, ATP5MG, SPTLC2, PRRC2B, PBXIP1, CALR, TMPRSS4, RNF145, MRPS33, DHX58, IRF3, IFNG, LPA, B2M, FBLN5, ITGB1, SNX27, HPCAL1, SLC39A10, CYB5A, CYB5B, SERPINB1, STX6, ICAM1, TSPAN14, DDX39B, WLS, POMGNT1, SLC18B1, PCDH9, PPIL3, CCDC9, SNX5, RBM33, FAM20B, MAPK12, HECTD1, G6PD, WASHC4, MED24, NDFIP2, TOM1, PRPF40B, FBN1, TRPA1, RAB5A, TSN, RRP9, SFTPB, VWF, HSPH1, CXCR2, FAM162A, DEGS1, OAS2, AGTR1, UACA, PLAA, TPP2, TNIP1, PRIM2, TUBGCP2, PROSER3, RDX, TTN, MRPS15, RELL1, LSR, MATR3, TNFSF15, SUMF2, RAD23B, NCOA4, NRP1, STRA6, MMP3, HAX1, ATL3, CKAP4, GORASP2, AXL, NFKBIA, SLC2A6, TPM4, PDIA4, SLC4A1, HNRNPUL2, KPNB1, RIPK1, TMUB1, COG2, SARM1, DNAJB2, ATAD1, IFITM2, SAAL1, MMP8, HS2ST1, TCF12, TNNI3, RPS28, RPL21, GSPT1, MIPEP, NPC2, GOLGB1, CXCL5, CTSL, ALDH2, G3BP1, SLC33A2, WWP2, UCHL5, AFG2B, IVNS1ABP, MT-CO2, PRDX4, HTATIP2, TK2, ACSL3, DOLK, SNIP1, NDUFA12, SUN2, S100A12, CLEC4G, CCP110, TBCB, TMEM33, SP100, INTS5, CKB, GJA1, HLA-A, RARS2, APOBEC3G, MDH1, PIP4P2, DCAF1, PRKAR1A, ACO2, EVA1C, TIMM10B, TNFRSF21, MDN1, PDCD1, GARIN2, CCL17, C1QL1, DNAJB4, INPP5E, FASLG, NMD3, EPX, RANBP6, KPNA6, RPL41, RPS21, PRKRA, TNFAIP2, SELENON, GID8, NSFL1C, NPEPPS, PEX14, RAB14, OPA3, SLC27A4, HSPA13, P4HA1, AAR2, PALM, UBIAD1, RNF8, FCGR3A, MTCH2, ENDOD1, UPK1B, NIPA1, S100A9, PDZK1, CCR1, PLEKHG4, CYP2S1, SGCD, RPS27A, AP2A1, YJU2, CRTC3, GFM1, PTPRM, IL38, IL1RN, CAPRIN1, IFNL1, PIK3CD, POLD3, HMGA1, DCAF10, VPS33A, SERPINA1, ST7, TLE1, ATP6V0A2, NOTCH4, PGAP2, GORASP1, GC, PDE4A, PGK2, TNFSF14, PTGS1, MX2, RBP4, STK3, PAM16, NDUFAF2, ALDH1A2, GSTT1, RPS8, NECTIN3, RRP7A, ATP2C1, RPS9, COMT, MARK1, CHD3, IL7, ALDH7A1, TMPRSS13, ARSL, GCN1, CHPF2, FGG, ATP11C, PTPRD, NCR1, ESM1, TAMM41, USO1, EPCAM, TXLNA, ZNF609, CANX, TLR1, HUWE1, CNBP, PTPRA, MAFB, CXCR6, ISG15, AKAP17A, SGSM3, S1PR3, MGAT2, LMBRD2, RPS11, BSCL2, MAPRE1, RPL18A, HDAC2, UBE2G2, CEBPZ, CHPF, CDK5RAP3, MEAK7, TAC1, TBL2, AGK, IMPA2, SLC9A1, ARFGEF2, SRP19, EXOSC8, MARK2, PYCR3, SERPINE2, SAE1, UGGT1, SLC38A2, GOLGA7, DPP4, IDH3B, SYPL1, EIF3G, FBN2, SLC27A2, SPTY2D1, FBXO46, PPP1R7, NT5E, NDE1, TOM1L2, MAPK3, EPN1, TRIM7, SPG11, USP54, MYDGF, NR2C2, CD38, ITGB2, RPL27A, ACSF2, MKRN2, MAS1, ALG14, C8B, ACE, LARP4B, ATOH7, CD4, SUGT1, DMD, LETMD1, RABEP1, RTCB, CDSN, RNH1, PLAU, AAK1, SREBF2, EGFL7, ATP6V1D, EXTL2, EXOSC3, YWHAE, VEGFA, HSBP1, LPGAT1, TCF25, CETN3, TMEM70, SDC1, ROR1, SEC61G, CCDC22, PLD3, TBC1D15, SLC39A14, BMPR2, MAD2L1BP, RPL10L, ERLEC1, ACKR1, CALML5, IL22, TOR1AIP1, GPHRA, ANPEP, TNRC6B, CTNNA1, KLHDC2, PRKCSH, TBK1, TMED2, PRKCA, TTF1, PTPA, TMEM68, C1QBP, TPD52, QTRT1, RBM4B, BLVRA, RHBDD2, RPL10A, RPL8, FANCD2, TMBIM6, LGALS3, RPL27, SOCS1, TOR1AIP2, FAM8A1, PLG, KIAA0930, MMGT1, NENF, SCAMP1, KIT, RNF170, CNDP2, TM9SF2, UGCG, RPL9, ASCC2, NDUFS8, FSCN1, ENPEP, ITGA6, MTMR3, NR2F2, CTLA4, ARF6, IMPDH2, LTBR, EDC4, PSMD8, ANGPT4, TCEAL4, NAPG, POMT1, MAF, RPS4X, RPL29, CLCN6, PKN1, NLRP3, LTF, ANXA6, NDFIP1, TNPO3, HMOX2, METTL3, KDM1A, OBI1, RPSA, RPL17-C18orf32, CGAS, TBCE, INTS8, F11, HSD17B4, ALB, RPS3A, CBX8, DAGLB, FAM241B, TAF2, NUP50, PIGO, NPC1, ATP2B4, UQCC4, WFS1, TRIM59, CLDN12, RNF5, MT-ATP6, EIF3F, PRF1, TMF1, GPT, PMM2, BTK, DICER1, MOSPD2, NAGLU, LSS, PCMT1, PIK3CA, NACA, IL12B, PF4, MTPN, NCAPG2, TK1, SLC15A4, BAMBI, VSIR, HOOK3, SEPTIN10, AATF, DOCK5, USP9X, HDLBP, NUP210, PTGES, DNAJB1, PIWIL1, NTNG1, CSF2, TP53, GPAT4, RPS23, IKBKE, TAB2, ETFA, TAS2R1, KLHL40, USP28, TYK2, FAU, SERPINA7, ELOC, LARP1, SLC16A4, RPL10, SHTN1, DNM2, PRKAR2B, THTPA, TMEM135, USP33, KLRD1, CFD, TXNDC5, SOD3, MSH6, STC2, F2, LMAN2L, GATA4, SCAP, PIWIL4, ZNF746, LRFN4, SLC6A6, NECTIN2, RPL3, EDN1, MARK3, PSMC5, ACOT8, TLR3, MFAP3L, ARFIP1, CFH, CD14, ACADSB, SLC1A5, RNF19A, RPL38, IBTK, P4HB, RPL37A, SLC12A6, SEPTIN2, MYH14, HPS6, FXR1, CD9, CSNK2A2, NOS3, IRAK4, ADCY9, PIGG, TLL1, EBNA1BP2, WBP2, LAPTM4A, STX5, PHLDB2, GNAQ, RNF130, FTSJ3, DHX37, PLOD3, PEX3, APOOL, NKRF, CAMSAP2, ACTA1, SLC35B4, EIF4E2, KAT2B, CCL22, TBC1D9, DHRS7, RRS1, GBF1, IL17A, PTGES2, MYL6B, NSF, NEO1, LRFN1, SPATS2, C8A, UBL4A, GPHN, B4GALT1, VMP1, MECP2, AGER, SLC75A1, STK11IP, EIF3M, ACADS, TOMM70, SELENOF, CD99, COQ6, BROX, DDX60, MTOR, CEP290, GLA, CACNG6, LMAN1, CAV2, TNF, ENTPD1, GLO1, EIF3B, PRPF40A, RPL7, MAN2A1, NLN, AKR1B1, RPS14, PRKACA, WDR89, MYH9, CEP250, PABPC1, HK3, HSD11B1L, NUP54, RPL13A, IKBKB, ABCC10, MAZ, IFNA7, ATG13, PIK3R2, GARS1, UBE2J1, CDC50B, PEX13, SULT1A3, LRP10, PMEPA1, TMEM164, MAT2B, PDHX, RUFY3, PFDN2, UNK, BCAM, RPS5, ACLY, NAA10, ABCC1, LPAR1, EMC2, FKBP3, LAG3, IRF2, SNX2, ARMCX3, UFD1, XPO1, SAYSD1, SEMA4C, MRPL11, RPL14, EXOC5, PPIG, TMEM254, HFE, CXCL6, PRKCB, UNC93B1, NSD2, UBAP2L, NRG1, RNF40, HYOU1, MASP1, IRF1, ADGRG6, PAFAH1B1, SNAP29, HSPA4L, KDELR1, TMX1, PDE4DIP, MUC5AC, CCR5, AKT1, TIMM29, WRAP73, FANCG, OFD1, RAD50, HMGXB3, IFNB1, SEMA4B, POLD1, SLC6A15, ITPR2, DTWD2, HTT, SLC23A2, CCL7, MAFG, STARD3NL, PTPRF, TRAF6, PDZD11, STK4, GPR37, VPS41, WDR83OS, PTPN11, VKORC1L1, STT3A, RPS13, SBNO1, CEP135, MOCOS, GRIPAP1, RPL12, USP8, RNASEL, GPX1, NPPA, IFNA8, F13A1, IFNA6, MTM1, RUSF1, BAG6, ATP5F1C, ZNF581, SFTPC, MTHFR, SOCS3, HINT1, TLR7, SQLE, TLR9, LOC102724971, EIF3E, GTSE1, UQCC2, CDS2, FOS, CENPF, DOCK6, CLCN7, NOTCH2, RSL24D1, ENTREP3, ABHD12, ZFR, L2HGDH, VDAC3, NCAPD3, ACVR1B, INTS2, RPL32, GPI, PNKD, TMOD1, NCF2, EIF3D, ATP7B, UBTF, IFIH1, LOX, WDTC1, HYLS1, YIPF4, SRP54, CCL2, TRAPPC5, TNFRSF1B, NVL, HAVCR2, NKX2-1, BPI, TMEM177, GGT1, SLCO4C1, CDH17, P3H4, ECPAS, SEC31A, PIK3R1, SMC6, CPD, MRE11, RABGAP1L, ACADVL, GGT7, HLA-E, CHAT, EEA1, POLR1B, RPL3L, IFITM3, MPO, CSF3, LGALS9, CD46, SEL1L, SRP72, PKP2, IFNA10, SPART, HSPA1L, CCDC51, NPLOC4, DHPS, SLC37A4, PLAT, PSAT1, NUP205, FUNDC2, APH1A, PLCG2, MRPS5, RETREG2, FAM20C, KDM5B, HIGD2A, CEP170B, TM2D3, CDKAL1, CEP55, IRAK1, HEATR3, MAPK8, SEC16A, GNPAT, AGTR2, RB1CC1, RAB10, PVR, CUL1, SLC22A5, TRPM4, ERO1B, SERPINE1, ABCB10, SEPTIN11, FOXC1, RBX1, FASTKD3, IL7R, HMGN1, DCAF7, CYP1B1, PWP2, SYK, MEGF10, PEX6, CCL5, RAD23A, JRK, MUSK, IL6R, SLC31A1, FPGS, NCLN, CD99L2, CEP43, TREM1, XPO5, XXYLT1, LMCD1, IL12A, CHGB, EIF3K, ALG6, NRAS, SIK3, FAM234A, ACADL, ERBB3, NFU1, OPN3, PDE4D, EXOC4, ZDHHC9, PRAF2, COPG2, COX5B, RPS10-NUDT3, TXNRD1, VPS13A, ERO1A, MSMO1, ADAM9, PIGX, MMP12, LIMCH1, MPZL1, SHC1, BZW2, WDR36, KPNA2, RPL19, MUC5B, TAPT1, ZMPSTE24, SLC6A20, RIGI, C5, MALL, TTC17, MYRF, TELO2, RAVER1, COPS4, CRYZ, VWA8, PCCA, SAFB2, HNF4A, AP3B1, ALPL, SURF6, YPEL5, AASDHPPT, AGPAT3, IFNA5, MRPS25, TRIM16, NTS, TGS1, NOL10, HLA-DRB1, ODR4, HOOK1, CHORDC1, ANXA4, MRPS2, COX7C, ZCCHC9, ATP1B1, NUTF2, PCDHGC3, BNIP3L, DPY19L3, IDH1, IGHMBP2, TRIM32, YTHDC2, TGFBI, ITIH4, MTIF2, INTS12, DDX10, MOV10L1, ATP5PB, PARP14, ASCC1, MYO6, DIS3, CMTR1, ATP5F1B, HCRT, PRXL2A, STRAP, IFNA17, MAP7, DCBLD2, DDR1, CD163, IL6ST, ERG, DPY19L4, CHST14, SCAMP3, STAT3, NDUFS1, CYBB, HDGF, SPIN1, STAT1, PNPLA3, CXCR3, PITRM1, PMPCA, SEC61B, ATL2, NUP153, TUT7, CAVIN1, SLC4A4, STOM, NGDN, BET1, MAP3K7, TTYH3, AMFR, MUC13, UBL3, SLC47A2, PRPF39, TLR5, SFTPD, CCHCR1, MYO5A, ERGIC2, DDX21, ATP8B1, ZC3H7A, CNTNAP3B, PCCB, TIMELESS, DNA2, RAB32, GOT1, LMOD3, SLC6A19, MAPK11, CD44, MIB1, IRF5, RPL17, MYO5B, RPS15, PIKFYVE, RAB34, AHCYL1, PDLIM1, RPS25, TMEM131, TOR1A, VPS45, GALNT10, SLU7, KANK2, GCC1, EIF3I, C6, ZDHHC13, SYNGR3, ATG9A, LDAH, VDAC1, BMS1, CCR6, DAD1, NUP133, BRI3BP, MAP9, SPIRE1, ITCH, NRSN2, SMOC1, HAUS6, ADIPOQ, LAMA2, IL1A, ANGPT2, CEP85L, UNC50, TMED7, TLR2, PLA2G7, CSE1L, OAS3, MYL1, DAP3, NOL6, GCLC, ORAI1, B4GALT7, BRAF, CCL4, HGH1, MAPT, EXOG, KIR3DL1, RPL34, SELL, SIKE1, TMEM156, CSF2RA, IL18, PPIB, STAM2, CEP131, SELENOI, AP2M1, AKAP8L, SPP1, DNAJC11, RPS20, GALK1, RPS18, DYNC1I2, PSMC4, PRPS2, NDC1, GPRASP2, IFNAR2, ATE1, FAM120A, EXOSC1, HSP90AB1, SHANK1, RYR1, CTSB, RPL36A-HNRNPH2, LY6E, NETO2, LSM14A, GNG5, TRMT2A, NCAM1, CAND1, RUFY1, RDH13, FBXL12, PIGS, FGB, CXCL2, C6orf120, GRPEL1, SCGB1A1, CCDC28A, MAP7D1, CAAP1, IFNL3, MET, LDAF1, NKX2-5, NEK9, BAG4, MAPK1, SLC29A3, NUP88, FKRP, SERPINA3, TMED10, TRIM5, ADGRA3, ADGRE5, NUP98, GSN, EXOSC5, ACAD10, TPCN2, CLIP1, CXCR4, COL6A1, AGPS, PTPRJ, C8G, IFNAR1, MEPCE, FUCA2, P3H3, ELOA, PMPCB, ELF3, PTGR1, TNFRSF10B, NDEL1, RBPMS2, KNG1, ERLIN2, TMEM258, GZMA, SLC30A1, MRPL15, DEFB4A, VASP, TNFRSF10D, RPS6, CIITA, APPBP2, OSMR, COX5A, DRAM2, TSLIG3A, GNAL, AR, ACAT1, RPL11, SIL1, F5, CASP1, LRBA, PIGU, LRCH2, MLF2, MBNL1, C9, DNAJC1, ZC3H18, IL1R1, LRRN2, DYM, ALG11, TLR8, BCAP31, ADAM17, SCCPDH, ARFGEF1, HMGCS2, AARS1, IMMT, ALG5, TGOLN2, GDF15, RDH14, MUL1, TUSC3, UBQLN1, ADGRG1, ELAVL2, NKTR, AVP, NDUFA10, FLVCR1, RCBTB1, KLRK1, OGDH, RAB7A, UPF1, GSK3A, XPOT, GPX8, ABCA3, PMS2, RNF20, WDR59, TNNI1, NEMF, ACVR2A, POLA2, SUCLA2, B3GALT6, TTC13, IL13RA1, FMR1, PPP4R2, BMPR1A, VAMP2, ALDH18A1, PPFIBP1, ARL8B, EEF1A1, TMT1B, MOB4, NXF1, IGFBP3, DCTN2, MAVS, ATP2B1, TOM1L1, CHPT1, TNFSF10, ERBB2, TAF4, CLINT1, NCAPH2, TFG, PAGR1, SLC20A1, NUP155, MYEF2, SDF4, PEX1, CDK12, CD70, FAF2, COG3, WDR26, LTN1, YBX3, THADA, IFNA13, TRPV1, RFWD3, EGFR, TRIP4, PLXNA1, TBC1D24, SLC35F1, PEG10, PPBP, NEURL4, CYBRD1, MICOS13, PGM1, IL31RA, NDUFB11, AMIGO2, PPP1R12B, CCL20, AKAP8, SLC1A3, ATP5F1E, PLIN3, RALA, KIF5C, LBP, ACVR1, GAL3ST1, LRRC41, ALDH5A1, SELENOK, FHL1, ENTPD4, CNPY4, TBL3, CCDC186, OSTC, MTCH1, POGLUT3, RPL31, PLOD1, ZMYM1, SRPK1, IPO8, GSPT2, AGO3, CPT2, RPS4Y1, MAN1B1, MPHOSPH6, STAT6, EMC3, NEDD8, ZNRD2, RNPEP, FOXRED2, CST3, RABL3, C2CD2, ANKIB1, IL15, FLII, ZDHHC18, SLC30A5, LAP3, RPS29, EIF2S1, TMTC4, ITPR3, BZW1, GGCX, GPAA1, RANBP10, HS6ST3, MAP4, SEPHS1, MGRN1, ATF4, IGFBP4, TACO1, PLXND1, TRIM63, MIA3, TSKU, SGPP1, GOLGA3, PUM3, STX7, IFNA16, MON2, BMPR1B, DTNB, LTA, ELOVL7, SS18, IL13, CALU, LTBP1, SLC4A2, JAGN1, TIMM10, VPS35, LCE2A, MRC2, ITPRIPL2, LUZP1, C4B, HSP90AA1, JUN, STUB1, CLEC4M, C3, C5orf15, RAB13, OAT, GLCE, MESD, CNTNAP3, TLE5, SCARB1, KAT2A, PAQR5, RPS2, EPHA2, NOTCH1, CCAR2, RBFOX2, LMAN2, PSME3, CD28, STIM1, RPL37, SEC23IP, PABPC4, ELANE, RTN4, RPL23, TMEM221, RPS10, CFTR, EMC8, C5AR1, TNFSF9, TUT1, CTDNEP1, ZNF787, COG1, RSL1D1, DYNC1LI1, TF, RPS17, LOC102723407, TLCD4, SPTLC1, TNFRSF1A, GFER, RPS27, CNST, IFNA21, ZC3H15, MARCKS, TMEM106C, EPHB2, PCDHA4, PACC1, GPD2, TES, IDE, JPT2, IRF7, RBMS2, TAS2R38, RPS12, ZDHHC20, TFRC, STXBP3, CLU, SLC46A1, ZYX, FGA, EIF3A, PDIA6, C15orf61, FCGR2A, MROH1, TPR, VAMP3, ARHGEF2, BECN1, BCKDK, TREX1, GLYR1, RPS4Y2, INTS1, ADPGK, METTL16, RHEB, ADAR, AK4, GAA, TMEM41A, TLCD1, MRPS31, NUP93, RPL22L1, P2RX7, MBL2, FAS, ECSIT, C12orf43, BAG5, ATP5PF, SLC45A1, LMNB1, RAD17, WDR72, ZNF250, CBR1, ACTN2, TOR1B, DIS3L, LCLAT1, PDS5A, SELENBP1, HERC1, SETD2, ACHE, CDK4, VPS35L, FUCA1, CXCL10, OAS1, SSX2IP, IFNA2, PTPN13, CNNM3, VMA22, SEPTIN8, USP25, SIGLEC1, SERPINB6, PCSK6, IDO1, IMP4, VTI1A, TBL1X, PUSL1, RPL23A, GIPC1, TFB1M, MAGED1, SLC16A6, STT3B, C1orf50, IARS2, PLCG1, YIF1B, EIF4G1, TMPRSS2, CRKL, APEX1, PDK1, CYP4F8, RCHY1, RIF1, CAPN1, GOSR1, TRIR, MLEC, RUFY2, RAC1, RPL36A, BRD2, LRRC47, STX10, PSMD12, CREG1, SLPI, YIPF3, DNAJC19, NOP53, NUP214, DIPK2A, APOL1, IFNA4, CTCF, POFUT1, PLEKHA5, QSOX2, PRMT2IP, CLTRN, BICD1, CSNK2A1, ZDHHC3, ALOX5, GTF2F2, PTGDR2, CYRIB, B3GAT3, HBEGF, PLAUR, CELSR2, CCPG1, C2, EMC7, MAEA, TVP23C, SELENOS, PEX2, TKFC, EIF3H, SLC39A6, DNPEP, ITM2B, RTRAF, SLC12A4, TAX1BP1, CXCL8, ACP2, CEP128, STX4, TXNDC11, GALNT1, MYOF, BRD4, EEF1A2, THBD, HDHD5, F13B, FKBP10, PRDX5, WDR83, TNNT2, CSDE1, MARCHF5, STEAP3, HMGB1, HSPA2, ALG13, S1PR5, STING1, CEP112, G3BP2, IL2, MAPK14, WDFY3, ATP12A, COMMD8, NGLY1, ATP6V1A, ATP6V1B1, SSBP1, FKBP7, RPLP2, EMC4, UTP11, CUL2, LDLR, SYMPK, TMED9, ITM2C, RAB5B, INTS7, JAK1, ATP6AP1, ACE2, CLDN1, SLC26A2, NCEH1, CRIM1, TOLLIP, PRIM1, EPO, PNPLA2, SLC35A2, CCDC86, MAPK13, IPO13, YIF1A, RALGAPA1, EZR, CYB5R3, FKBP8, C4A, SAA1, PDIA3, HADHA, LGR4, MSN, ACO1, C1R, SPAG9, LRIG3, DPP9, STX17, SEPTIN7, TTC27, ABCB8, VDAC2, VTI1B, NUDT19, CSGALNACT1, CDH16, PTRH2, C1QB, DDB1, CEP68, GUSB, S100A8, SCAI, TIMM17A, RADX, RHOB, CFB, RPL24, HDAC6, ELOB, HLA-G, MGLL, NINL, PHPT1, KPNA3, DCP1A, SLC52A3, MGAT1, LRRC8A, TMEM192, GATA6, SERPINC1, HACD2, LGALS1, PIGK, MTHFD1, ZDHHC21, MASP2, CLCC1, ECHDC3, SRXN1, COMMD9, PPIC, WWP1, PDE4B, RPN2, BOLA3, COMMD6, DCTN1, CMSS1, TCF3, HSD17B8, URB2, MICA, LPCAT4, PRKCG, PIBF1, HAVCR1, PC, RETREG3, ATR, NPPB, GOSR2, HSPA9, TMEM87A, CTNNA2, ZNF318, RPL30, ADRB2, ERLIN1, TRAF3IP2, CCL11, LSM3, HLA-B, ST8SIA4, EMC1, RPS16, FKBP15, APOE, TMPPE, ALDH9A1, KIF7, EIF2B1, PIK3R3, ERAP2, PSMD11, GGH, PSMD9, RPL4, CARM1, RELA, ZW10, GINM1, PLGRKT, SLC61A1, OR51E2, TIMM17B, ABHD5, WDR12, MID2, OSGEP, GALNT12, VPS13D, SERPING1, XPC, TMED4, RPS27L, MME, RPL26, HEATR6, RBFOX3, SDF2, GNA13, RPL5, ZC3HAV1, RFT1, NEFL, RPL28, MDM2, CAP1, TBKBP1, RPS24, LACTB, TMEM43, FUT8, STRN3, RTKN, MRPS27, ERMP1, CASP8, TRAFD1, ATP13A3, PPT1, REXO4, TAB1, BICC1, GUF1, IPO7, ZDHHC5, MYD88, HSPA5, SIGMAR1, RPS7, P2RY14, SLC12A7, TRMT10C, SGCB, KYNU, TNPO2, RPS19, MAIP1, TRAF7, TLR4, C7, EPHB3, ENDOU, OCIAD2, CMIP, PSEN1, FASTKD5, TMEM223, C3AR1, MRM3, ELOVL6, SNX17, IFNA1, SORT1, MMP1, WDR11, TTI1, SLC35F5, AVPR1B, CXCL1, LARP7, UQCC1, RRP36, TGFBR1, MRPS9, SPINT2, GZMB, HERPUD1, PYROXD2, POP4, ATP2A3, ENTPD6, NEDD1, EXT1, EIF4H, CANT1, TUBGCP3, SLK, NUP85, TXNDC16, CCR4, NNT, DNAJC7, SEMA4F, VPS39, DHCR24, NPTX1, ULK1, RNF213, MKI67, PROCR, MACO1, SLC4A10, MTARC1, NDST1, RAB9A, CPSF3, KDM4B, STX16, PSMD4, EIF3J, ABO, APOB, HMOX1, USP7, HSPA4, EDEM3, VPS11, HIF1A, C1orf159, CHD8, SCARA5, IPO11, CEP170, SLC19A2, GOLGA2, ADAMTS1, GARRE1, XCR1, YIPF6, PRKDC, STXBP4, RPL22, KIF2B, AP2S1, MMP15, IL17RA, NR5A2, NDUFAF3, RPAP1, GOLGA5, UBAP2, NME3, MUC1, PRKAR2A, SLC35F6, FANCI, APBA3, COMMD10, AGMAT, POLA1, RPL15, URB1, POR, KIF5B, CALCA, PASK, VKORC1, SMS, VPS18, MCM3AP, CNTRL, MYCBP2, PSMA5, BRAT1, HLA-DMB, CEP72, FAT1, ECE1, LZTFL1, FCGR1A, SPCS2, RPL13, DDX27, UTP20, IL10RB, MAPK10, PLIN2, LSG1, ATG14, MAN2B2, EBP, ANKHD1, COMMD3, IMMP1L, PTCD3, CISD3, FUT3, COLGALT1, SMIM1, LCN2, PTDSS2, ADM, ZBTB20, CUX1, IGF2R, TCTN3, MTFR1L, DTYMK, PEX10, RBM5, EFNB1, CAV1, FKBP1A, DENND11, TTYH2, TBC1D8, SNX1, ACADM, RPL39, KLRC2, RAE1, KIAA0232, COX4I1, EIF3L, MACROH2A2, HOOK2, NBR1, GABARAPL2, HBA1, RAB5C, PSEN2, NEU1, ABCF1, COMMD1, RAB3D, NDUFS2, SLC7A6, DERL3, ERGIC1, COG4, HSPA8, NFKB1, IQCC, NUP58, MT-ND4, FURIN, NT5C3A, TM9SF3, CDK5RAP2, VMA12, ATP5PD, PLP2, FITM2, BICRA, LMO7, ORC4, HMGCR, RAB18, F3, BAG2, EXTL3, AGT, ATP13A1, ATP6V1B2, LPCAT3, HIBADH, TMEM41B, KPNA5, VPS26A, EMC10, ZNRF3, POLDIP2, MCFD2, DSC3, GDPD1, TNFRSF13B, SAV1, TYSND1, CEP350, SELP, TIMM8A, H2AC18, FOCAD, MIPOL1, MOGS, TARS2, IL1B, HARS2, C11orf24, RBM28, LCE2B, MTHFD1L, LRP8, ICOSLG, ITGA3, ABHD10, MOV10, ZBTB16, TICAM1, PHB1, ELOVL5, INTS4, MRPS28, TIMM21, RNF149, ABCB7, SAA2-SAA4, SLC35A1, MPHOSPH10, MTFP1, SMCHD1, STX12, TRAF2, CXADR, REEP6, BSG, HNRNPDL, VPS16, SH3GL3, ITGAM, NUBP2, RBMS1, CLASP2, TNFRSF10A, TMPRSS11D, MAPK9, RPS3, FH, ATAD3B, DLGAP4, MX1, AKR7A2, ZNF691, DGLUCY, IKBKG, GLT8D1, TOP1, INS, IRF9, BLTP3B, CMAS, IGF2BP2, FPR1, SLC25A21, SLC30A9, RMND1, PROS1, MTREX, NOTCH3, KPNA4, BDKRB1, SURF1, HYDIN, ISG20, ERVW-1, AREG, ZYG11B, RPL35, SCAMP2, ZWINT, ZNF346, SLC33A1, RPLP0, PLOD2, DPY19L2, ATM, GET4, TMEM106B, PRRC1, JAKMIP1, SLC25A52, UBA52, LLPH, PIGT, NCR2, PDPR, PCNT, CSNK2B, SRPRA, MYPN, USP34, EIF3C, CCL3, CCNT1, CXCL9, TGFB2, KLRC1, MTX1, IFITM1, ALDOB, SMPD4, RPL7A, STEAP1B, AKAP9, GOLIM4, DNAJA2, SNRNP48, CHUK, TCIRG1, CAT, PHB2, SARS2, GSK3B, FXYD2, GNB1, SEPTIN9, PCYOX1, MFGE8, FOXK1, RPL26L1, ABCB11, CLIP4, CXCL3, LRP11, RPL35A, RHBDF2, KEAP1, STEAP2, SCFD1, CA12, IL6, CNNM2, FYCO1, IL5, RHOA, RPL36, CD8A, MYH7, NARS2, RMND5A, SLC44A2, TRIM9, PIK3C2A, LRRC8D, ZNF503, IL4, YWHAZ, KIAA0319, CHRFAM7A, RNASE3, CD81, FLRT3, ASCC3, NAPA, IL10, ABLIM1, TNNC1, AP2A2, CTTN, ECI1, NME4, PPP2R2A, IL33, UPK3B, TNRC6C, RAP1GDS1, SRPK3, CD74, RPS15A, LATS1, TMEM237, TRIM47, PABPN1, DNAJB5, FAM50A, CEMIP2, EFHD2, EIF2A, UBE3A, PSMC2, PELO, AHR, FHL3, EXOC7, LRRFIP2, ATP6AP2, PTPRS, GALNT2, EXOSC2, LRCH3, PTX3, ZNF148, MRPL43, MGST1, IFNL2, MAGT1, ERP44, GOLM1, PCM1, RPL36AL, VAMP4, TRMT1, RNF41, ZNF598, DDT, CALD1, TTR, ADAMTS13, KPNA1, RPL6, TMEM168, TIMM9, TMEM214, UBE3C, MYO1E, C1QC, R3HDM1, FADS2, NME1, GCC2, JAK2, RAB2A, COQ8B, STAT2, ITGAL, AKR1A1, CCR9, TM9SF1, CERS2, HS6ST2, ARLN, STX2, ITK, YWHAQ, HNRNPM, MCUB, PPP2R1A, COPB1, SH3GL1, PPM1A, CRP, PTPMT1, RNASEH1, UGT8, POGLUT2, ELAVL1, PIK3CB, HERC2, EXOC6, TRIP6, NLRP12, COPG1, TPM1, SIRT5, DDOST, TRO, CS, HSPE1, SERPINH1, TRIM4, PIK3C3, ADIPOR1, PTBP1, SND1, C1S, ZFPL1, PPA2, NIN, GLE1, SPNS1, ABHD16A, RALGAPB, COMMD5, RPL18, MIF, DCAKD, HLA-C, FTL, OCIAD1, ACAD9, PPP2R2C, NAT14, MACF1, VAMP8, RNPC3, PPA1, PEX19, FGFR1, TGFBR2, TIMM8B, OLA1, GOLM2, TRIM3, ERCC3, REEP5, ACOT9, NRP2, GPR39, RBM41, FHL2, B4GAT1, BLM, SIRT3, NOVA1, EIF2S2, SAFB, SLC25A2, NUBPL, YKT6, MFSD8, TIMP1, TGFB1, HNRNPA3, TLE3, COG7, PCDHAC2, RANBP9, UBE2L6, EIF2S3, TM9SF4, RAB8A, ARL6IP6, DNAJB9, XPNPEP3, EIF2AK2, NFE2L2, UCHL1, CLASP1, NFKBIB, VEZT, PFKP, QSOX1, VPS26C, UBR5, MRPS24, VAMP7, IL2RA, EML4, DLG1, ANXA5, ATP5PO, CIT, ATP8B2, DYNC2H1, NDRG1, SUGP2, OS9, FXR2, STOML2, PALS1, TBC1D1, RPS26, ANO6, FASTKD1, IFNA14, UBC, HSPA6, SLAMF1, UGGT2, DMBT1, GNL2, EPN2, CAMSAP1, TRAF3, PLEKHF2, SLC30A7, REN, ATP5F1D, ELMO2, AASS, PCNP, TANK, TPBG, PSMA4, PI4K2A
